Paper: PMC11098418
Gene lists read by software from the paper's tables and supplementary files (Rummagene). Names were converted to human gene symbols, whatever the organism studied; row order is not kept.

Column: pone.0302696.s006.xlsx-S6_Table-S6_Table_Enrichment_Evidence_Scores_for_genes_in_the_LUI_THYROID_CANCER_CLUSTER_1_pathway
Genes (52): ADCY9, ANK3, AP1G2, APLP2, ARHGAP1, ATP13A3, BEX4, BTG2, CCND1, CDC25B, CEBPD, CHD4, CLASP1, CTBP2, DEGS1, DHRS3, DUSP6, DYNC2LI1, EPOR, EVPL, FBN1, FOSB, FYN, GAS6, GOLGA8A, HES1, HHEX, IGSF1, ITSN2, LASP1, LRP4, MDK, MXRA7, NKX2-1, NR4A1, PHIP, PLD3, POMK, RUBCN, SATB1, SEPTIN9, SFPQ, SLC35E2B, SLC75A1, SMARCC1, SOX4, SPRY1, SRSF11, SRSF6, ST3GAL5, TNFRSF10B, ZC3H14
